Paper: PMC12646672
Source: Rummagene, which extracts columns of genes from supplementary tables. Genes are given as human symbols even where the study used another organism, and not in the table's order.

Column: jci-135-191074-s053.pdf-3-Target
Genes (6): ASGR2, CD81, CYP2E1, EP300, GAPDH, S100A11
